Paper: PMC7479018
Source: Rummagene, which extracts columns of genes from supplementary tables. Genes are given as human symbols even where the study used another organism, and not in the table's order.

Column: 280_2020_4122_MOESM3_ESM.docx-1-MAPK_signalingpathway
Caption: Supplementary Online Resource Table 2 (DOCX 23 kb)
Genes (49): MAPK14 MAPK7 RASGRP1 NLK TRAF2 CACNA2D3 MAPK8 FGF12 FGF11 CACNG4 TRAF6 CACNA2D2 RAC2 SOS2 NTRK2 MAPT DUSP8 MAP2K7 DUSP10 RASGRF2 BDNF CACNA2D1 CACNA1I ATF2 CACNG8 PRKACA CACNB1 PPP5C CACNB4 FLNA TGFBR1 MKNK2 CACNB2 CRK MAPKAPK3 SOS1 PDGFRA MAP4K2 NFKB1 CACNA1E AKT2 DUSP6 FGF2 FGF5 PDGFB ELK4 FGF18 FGFR3 NTF3

Column: 280_2020_4122_MOESM3_ESM.docx-1-MAPK_signalingpathway_1
Caption: Supplementary Online Resource Table 2 (DOCX 23 kb)
Genes (48): ELK1 FASLG CDC42 FGFR1 CHUK MAP3K4 CACNA1S CACNA1H AKT3 MAPK8IP3 ARRB1 PPP3R1 DUSP16 RELA PRKACB HSPA1B NFATC3 RAP1A FGF16 RASGRP2 RAP1B RPS6KA1 DUSP7 MAP2K6 CACNA2D4 PLA2G4C CACNG7 STMN1 MAP3K13 FGF10 FAS TNF TGFB2 RPS6KA3 RPS6KA2 MKNK1 CACNA1D MAP2K4 TGFBR2 FGF7 MRAS DUSP5 HSPA1L GADD45A FGF8 KRAS MAP4K3 TAOK1

Column: 280_2020_4122_MOESM3_ESM.docx-3-ErbBsignalingpathway
Caption: Supplementary Online Resource Table 2 (DOCX 23 kb)
Genes (11): PIK3R3 KRAS GSK3B TGFA HBEGF PAK3 PIK3CB CBLB STAT5B EIF4EBP1 SOS2

Column: 280_2020_4122_MOESM3_ESM.docx-3-ErbBsignalingpathway_1
Caption: Supplementary Online Resource Table 2 (DOCX 23 kb)
Genes (10): MAP2K4 GAB1 MAPK3 SHC4 AKT3 SOS1 PAK6 PIK3CA ELK1 GRB2

Column: 280_2020_4122_MOESM5_ESM.xls-mirDIP_E_2020_03_06_10_32_37_cs-Generated_at_2020_03_06_10_32_37
Caption: Supplementary Online Resource Table 4 (XLS 107 kb)
Genes (320): FURIN SDC1 HIP1 NTN1 MINK1 THRAP3 EDEM1 EIF4A1 NCDN GDE1 CRTC1 NPTX1 NLN RGS6 MOB3A CAT WAC MYRIP MAP2K7 ATOH8 STUB1 MBD6 NRN1 FBXW2 LBH TXLNA AP2A1 GNB2 TAOK2 DAG1 RNF122 HEXA SYT7 FBLN7 ERBB2 CHIC1 RIC8B CEP57 NFAM1 TBC1D10B SIRPA CNOT2 TTC9 KSR1 PIM1 SPSB1 RTN2 RARG WDR55 OSR2 DNAJB1 TIMM13 ADAM19 ARPP21 CAMK2A FBXL19 C1orf21 PTGIR GABBR1 TMEM151A PTPN2 KLF12 ZMYM4 SPOP GBA1 RAB5B RPS6KC1 SLC7A1 PRDM8 ERF PTGER3 TCEANC2 TBX2 ING4 SYNGAP1 DNAJC14 NECTIN1 ELN TMPRSS2 ATXN2L ENSA DHCR24 RPA2 GTF2I RHOG RIOX2 RPS6KB1 VAV2 YOD1 CACNB1 RAF1 MAZ FNDC4 BCL2L14 LDB3 APBA1 SCAMP5 KDELR1 FBXW8 AKAP11 KCNA7 SEMA4G OTUB2 ECE2 HYCC1 ZBTB39 TSC22D4 SV2A ANKRD52 PHC2 NBEA MAFG MLLT6 PHF8 HAP1 TGFBR1 MIDEAS RIMS3 RIMS4 DPF1 B4GALT2 SCD ALX4 F10 EXOC7 COL26A1 OAZ2 SOCS1 ZNF721 CASK CNR1 LSP1 MMP15 MSI1 SLC25A1 SMARCD1 MSL1 ARID3A SRGAP3 TNKS DSTYK ZPR1 CBX7 KCTD17 NR2E3 IKZF4 CDC42EP4 EARS2 MEIS1 MEIS2 FADS6 CHTF8 RARA SNTB2 EPHB4 CSNK2A1 GABBR2 ARF3 GAREM2 DAGLA USP46 CPLX2 FBXO41 FSTL1 ANGEL1 ADGRL1 B4GALT5 SCML2 CYLD PSME3 RAPGEF2 CTIF ARRB1 RETREG3 NAV1 ZC3H12B OTUD4 TSPAN18 POLR3H BAIAP2 KHNYN NKIRAS2 WIZ CASC3 KPNA6 CADM3 EGR3 TBKBP1 MAP4K2 TTYH3 ADCY1 RANGAP1 ABI2 ZBTB7A ZNF513 MS4A14 PCBP4 KMT2D CDCP2 CNOT10 MED20 CCDC9B MYDGF HOXC4 NEUROD2 MAGEF1 CPSF2 GGT7 PTPRD WSCD1 KLF16 ANKRD13B DESI1 GTPBP1 PASD1 SLC9A1 FLNC SH3PXD2A SNX21 ANKRD6 VANGL1 ZNF652 RALA USP2 IP6K3 PHF24 PHC3 BRD4 PSME1 AIRIM TNRC6B RANBP17 ZCCHC24 EIF2S1 MDGA1 CX3CL1 RCC2 ABHD17A LONRF2 MTF1 TNF UGGT1 U2SURP JADE2 DOHH PGF ZNF609 VCP ZNF395 OTUD7B NSD2 SLC6A6 TOMM40 RBFOX2 SYN2 SYNGR1 ADGRL3 SQSTM1 RPP14 UBL3 MAFK CDK16 HOXA3 TARDBP EIF4B EPOP INPPL1 SDC2 MFNG LEP RS1 PRKCA TLN2 ACTR1A DCLRE1B ATOSB POU2F2 KDM4B HDAC5 DUSP5 BMP1 ARHGEF37 DYNC1LI2 YPEL4 RSAD1 BAK1 MAT1A FGF11 BCL7C TRERF1 FXR2 SEC61A1 POM121 CREBRF JUP MYCL ZFYVE27 NRP2 SLC23A2 PABPN1 NACC1 CRIM1 MAP3K14 SNX17 SREBF2 SEMA7A LDLRAD2 GAS7 SLC6A1 IGF2BP1 GRIK3 BSN ATP5F1D ATXN7L3 TSPOAP1 DNAJB5 XYLT2 FBRS ZNF598 TMEM132D

Column: 280_2020_4122_MOESM4_ESM.docx-0-TargetScan_Predicted_Interactions_for_hsa-miR-331-3p
Caption: Supplementary Online Resource Table 3 (DOCX 16 kb)
Genes (8): CACNG8 MAP2K7 CACNA1D CACNB1 FGF11 MAP4K2 TNF DUSP5
